Gene lists read by software from the paper's tables and supplementary files (Rummagene). Names were converted to human gene symbols, whatever the organism studied; row order is not kept.

Genes (78): TNFRSF14, TCL1A, BTG2, TET2, BCL6, B2M, UBE2J1, DUSP2, ARID1A, CRBN, MYC, IGLL5, H1-2, SGK1, EZH2, OSBPL10, MS4A1, PIK3CA, BTG1, UBE2A, CD79B, SOCS1, TMSB4X, H1-4, GRHPR, BCL7A, PIK3CD, CD70, PIK3R1, IRAG2, BCL2, GNA13, SPRED2, ETV6, TNFAIP3, MYD88, TP53, BACH2, STAT3, CREBBP, RHOH, CSMD3, IKZF3, PIK3CG, POU2AF1, CCND3, POU2F2, CIITA, SERPINA9, PIM2, FOXO1, CD74, BCL10, LTB, DMD, MEF2B, BTK, NOTCH1, STAT6, LRP1B, TRNT1, KMT2D, NCOA3, PRDM1, CD83, NFKBIE, DTX1, BTG4, PAX5, CARD11, EP300, ETS1, PLCG2, PIM1, CD58, IRF8, NOTCH2, IRF4
Column: ccr-22-1654_supplementary_data_2_suppds2.xlsx-Table_S2__Gene_panel-Unnamed_3
Caption: Supplementary Data 2  Click here for additional data file

Genes (58): ETS1, BCL7A, NOTCH1, CD83, BACH2, EP300, PIK3CA, PRDM1, TNFAIP3, SGK1, BCL6, IRF8, UBE2A, FOXO1, PIM1, CSMD3, PIM2, IRAG2, POU2AF1, TCL1A, NOTCH2, PIK3CD, IGLL5, LTB, GNA13, H1-2, IKZF3, BCL2, GRHPR, CD79B, STAT6, KMT2D, STAT3, EZH2, DUSP2, H1-4, CREBBP, PIK3R1, POU2F2, CARD11, BTG2, SOCS1, CD74, DTX1, PAX5, BTG1, CD58, LRP1B, MYC, CDKN2B, UBE2J1, TNFRSF14, TP53, ARID1A, TMSB4X, MEF2B, B2M, PIK3CG
Column: ccr-22-1654_supplementary_data_2_suppds2.xlsx-Table_S6__Mutational_data-Unnamed_9
Caption: Supplementary Data 2  Click here for additional data file

Genes (28): GRHPR, BTG2, TNFAIP3, UBE2J1, TNFRSF14, IRF4, MYC, MEF2B, LRP1B, OSBPL10, NOTCH2, CSMD3, POU2AF1, IGLL5, CD74, PIK3CG, RHOH, CREBBP, EZH2, IRF8, CRBN, PIM1, KMT2D, BCL2, TCL1A, ETS1, CIITA, BCL7A
Column: ccr-22-1654_supplementary_data_2_suppds2.xlsx-Table_S7_Phased_variants-Unnamed_7
Caption: Supplementary Data 2  Click here for additional data file

Paper: PMC9811164
